Paper: PMC5294247
Source: Rummagene, which extracts columns of genes from supplementary tables. Genes are given as human symbols even where the study used another organism, and not in the table's order.

Column: oncsis201684x2.xls-Sheet1-qRT-PCR_primers
Caption: Click here for additional data file
Genes (8): GAPDH, KLF2, EZH2, IFI27, CDKN2A, KDM1A, PTEN, CDK4
